Paper: PMC4632979
Source: Rummagene, which extracts columns of genes from supplementary tables. Genes are given as human symbols even where the study used another organism, and not in the table's order.

Column: v1.xml-Table_1-Gene; v1.xml-Table_2-Gene
Genes (22): ADH1B ADH1C APBB2 ARHGAP10 CHRNA3 CHRNA5 CHRNB3 CTBP2 DSCAML1 GSS HTR1A KCNB2 KCNC1 KCNG2 KIAA0040 METAP1 NALCN NCK2 PARVA PDLIM5 SERINC2 THSD7B
